Gene lists read by software from the paper's tables and supplementary files (Rummagene). Names were converted to human gene symbols, whatever the organism studied; row order is not kept.

Genes (9): KIF23, PLK1, GAPDH, TOP2A, ASPM, CDCA8, NUF2, CENPF, AURKA
Column: 40001_2025_Article_3649.nxml-Table_1-Gene

Paper: PMC12801786
